Paper: PMC6750916
Gene lists read by software from the paper's tables and supplementary files (Rummagene). Names were converted to human gene symbols, whatever the organism studied; row order is not kept.

Column: aax1738_Data_file_S2.xlsx-A_Mass_Spectrometry-Mass_spectrometry_analysis_of_Bap1_interacting_proteins_in_Xenopus_laevis_embryos
Caption: Data file S2
Genes (80): NAA16, NDUFA6, IFT70A, MFN2, CTBP2, BUB3, UBE3A, PUSL1, MCCC2, CTPS2, CTU1, ECHDC3, NDUFB9, ABCF3, DAP, POLR2C, FOXK2, NDUFB4, NOB1, NLE1, RARS1, RRAGC, UBLCP1, ABCF1, SLC25A13, VTA1, LRRC8E, PPP2R1A, PLRG1, GPN2, MPP1, NPEPL1, ACP6, CTBP1, VPS36, NNT, NDUFB10, GTPBP10, PFKFB3, NIPSNAP3A, DNAJC10, MTPN, TOMM70, PSMD8, VPS51, SIN3A, ORC4, SCAF8, CTNNAL1, UMPS, ASXL1, CARS2, CBS, APOOL, CPNE1, EIPR1, CHD7, DPH6, SPRYD4, HCFC1, BCKDK, VPS11, SERPINH1, PTCD3, ELOC, DPP9, TACC3, ACAD8, GSTA1, STRAP, MVP, GLA, ATIC, NRBP1, GNPAT, EXD2, UCHL3, NSFL1C, CPSF2, SLC25A10

Column: aax1738_Data_file_S2.xlsx-D_H3K27ac_versus_RNA-seq-Unnamed_2
Caption: Data file S2
Genes (149): HM13, RPL14, UTP11, SFPQ, PRPF6, ADNP2, HMGB3, UBA52, TIMM23, SENP5, SLC22A4, BCL7A, GATA2, SLC35D1, SNRPF, RPL22, HNRNPU, GTPBP4, GIGYF1, RPS13, SSR1, RPL30, SLC22A5, ZBTB11, TTC1, IRX2, RAN, MN1, RAD23B, TCP1, GSPT1, MKI67, UBTF, GXYLT2, GRHL1, H1-5, H1-2, ZBTB10, DNAJB6, PPIA, CDK2AP1, SRSF9, LLPH, DHX15, CELSR2, SET, EMP2, RPS26, ZIC1, IRX1, SMARCE1, YTHDF1, NOP2, ELOVL7, FAU, ELOB, FZD10, DLX5, RPL13A, ENTR1, SRI, RAB1A, SF3B4, ZFR, ARL4A, SLC29A3, SOX11, H3-5, SNRPB, BAMBI, MSX1, NCOA5, EIF3E, PTMS, FZD2, KRT8, UCK2, GAS1, PAXIP1, FZD8, RBM15B, RBL1, TUBB, CREB1, PURB, CELSR1, SLC27A3, TBPL1, MEX3C, ZYX, MSL1, PABPN1, FZD7, NRF1, API5, PRCC, ESRP1, WDR43, SUMO2, KAT2A, ZNF207, MSANTD2, NUP85, GORASP2, MTDH, EIF3A, RPS3, EIF5A, PSPC1, RPS16, CERS2, GNB3, G3BP2, SOX3, PDE12, HES4, HSF2, H3-3A, ARHGEF16, RPS9, CLK2, EIF3M, SOWAHC, SMG1, ABHD17C, TSSC4, RBM25, RCC2, RPL10, BTF3, ZNF644, DDB1, PTRH1, RBM6, SMAD7, RPS2, RPL28, BACE2, PSMD4, ING3, INTS6L, ZFC3H1, PRMT1, RPL18, ZSWIM5, RPS11, RPS29, ZFAND4, KLF5

Column: aax1738_Data_file_S2.xlsx-D_H3K27ac_versus_RNA-seq-Unnamed_3
Caption: Data file S2
Genes (154): GXYLT2, CREB1, DNAJB6, NRF1, RPL18, IRX2, BAMBI, CERS2, H3-5, SUMO2, PDE12, ZBTB10, CELSR1, RBL1, RBM15B, UCK2, MSX1, SNRPB, ZBTB11, SET, MCM6, FAU, RCC2, MSL1, EIF3E, ZIC1, RPS3, PAXIP1, ZSWIM5, MTDH, SMG1, ADNP2, GATA2, GRHL1, H1-2, TSSC4, RPL13A, TBPL1, PSPC1, ELOVL7, GIGYF1, API5, HSF2, UBA52, RPL28, BACE2, DDB1, RPS2, PPIA, KAT2A, SLC29A3, RAB1A, DHX15, SRSF11, ZFR, NCOA5, EIF3M, FNDC3A, SNRPF, RPL27A, TIMM23, ZFC3H1, ARL4A, RAD23B, GTPBP4, SLC35D1, ZYX, SRSF9, RPL10, RBM6, GORASP2, ABHD17C, EIF3A, RPL14, RPS29, H3-3A, SLC22A4, RPS11, SFPQ, RPS16, ELOB, RPS9, ESRP1, GNB3, PRPF6, UTP11, RPL30, FZD8, SOX3, PTMS, HM13, SLC22A5, EIF5A, ING3, SSR1, ZNF644, SRI, FZD7, INTS6L, ZNF207, EEF2, H1-5, G3BP2, BTF3, HES4, NUP85, SF3B4, CDK2AP1, SMAD7, FZD2, KLF5, BCL7A, UBTF, TUBB, YTHDF1, PRMT1, IRX1, MN1, HNRNPU, CLK2, PRCC, TCP1, WDR43, RPS13, HMGB3, GSPT1, SOWAHC, CELSR2, RPL22, SOX11, EMP2, LLPH, MKI67, TTC1, SLC27A3, MEX3C, RBM25, PURB, DLX5, ARHGEF16, PTRH1, RPS26, ZFAND4, RAN, SENP5, MSANTD2, PABPN1, PSMD4, NOP2, GAS1, ENTR1, KRT8, SMARCE1, FZD10
